Paper: PMC9718770
Gene lists read by software from the paper's tables and supplementary files (Rummagene). Names were converted to human gene symbols, whatever the organism studied; row order is not kept.

Column: 41598_2022_Article_24636.pdf-5-Gene_s
Genes (37): ABCA4 AIPL1 ALMS1 BBS1 BBS10 BEST1 CDH23 CEP290 CHM CNGA3 CNGB1 CNGB3 CRB1 EYS GUCY2D MYO7A NMNAT1 NR2E3 OPA1 PCARE PDE6B PROM1 PRPF3 PRPF31 PRPF8 PRPH2 RDH12 RHO RP1 RP2 RPE65 RPGR RS1 SNRNP200 TULP1 TYR USH2A

Column: 41598_2022_Article_24636.pdf-7-Gene
Genes (14): ABCA4 AIPL1 BBS1 CHM CNGB3 CRB1 GUCY2D MT-ND4 MYO7A NR2E3 RHO RP1 RPGR USH2A

Column: 41598_2022_Article_24636.pdf-9-Gene
Genes (8): GPR143 PRPF31 PRPF8 RHO RPE65 RPGRIP1 SMARCA4 TUBB4B

Column: 41598_2022_24636_MOESM2_ESM.xlsx-Supplementary_Table_S1-Unnamed_1
Caption: We identified 1319 distinct causative variants (Supplementary Table **S1**)  Supplementary Information 2
Genes (131): ABCA4 ABCC6 ADGRV1 AGBL5 AHI1 AIPL1 ALMS1 ARSG BBS1 BBS10 BBS12 BBS2 BBS4 BBS9 BEST1 CACNA1F CACNA2D4 CDH23 CDHR1 CEP290 CEP78 CERKL CFAP410 CFAP418 CHD7 CHM CLN3 CLRN1 CNGA1 CNGA3 CNGB1 CNGB3 CNNM4 COL18A1 COL2A1 CRB1 CRX CYP1B1 CYP4V2 EFEMP1 EYS FAM161A GNAT2 GPR143 GPR179 GRK1 GUCA1A GUCY2D HPS3 IFT140 IMPDH1 IMPG1 IMPG2 INPP5E IQCB1 KCNJ13 KCNV2 KIAA1549 KIF11 KLHL7 LCA5 LRAT LRP5 MAK MERTK MFN2 MKS1 MT-ATP6 MT-ND1 MT-ND2 MT-ND3 MT-ND4 MT-ND6 MYO7A NDP NMNAT1 NPHP1 NR2E3 NRL NYX OAT OPA1 OTX2 PCARE PCDH15 PCYT1A PDE6A PDE6B PDE6C PDE6G PEX1 PEX10 PNPLA6 POC1B PRCD PROM1 PRPF3 PRPF31 PRPF6 PRPF8 PRPH2 RAX2 RBP3 RD3 RDH12 RDH5 RHO RLBP1 RP1 RP1L1 RP2 RPE65 RPGR RPGRIP1 RS1 SLC19A2 SMARCA4 SNRNP200 SPATA7 SPG7 TMEM126A TMEM67 TOPORS TRPM1 TTLL5 TUBB4B TULP1 TYR USH1C USH1G USH2A

Column: 41598_2022_24636_MOESM2_ESM.xlsx-Supplementary_Table_S2-Unnamed_1
Caption: We identified 1319 distinct causative variants (Supplementary Table **S1**)  Supplementary Information 2
Genes (94): ABCA4 ABCC6 ADGRV1 AGBL5 AIPL1 ALMS1 BBS1 BBS10 BBS4 BBS9 BEST1 CACNA1F CDH23 CDHR1 CEP290 CERKL CFAP410 CFAP418 CHD7 CHM CLN3 CNGA1 CNGB1 CNGB3 CNNM4 COL18A1 CRB1 CRX CYP1B1 CYP4V2 EYS FAM161A GPR143 GPR179 GRK1 GUCY2D HPS3 IFT140 IMPDH1 IMPG1 IMPG2 INPP5E KCNV2 KIAA1549 KIF11 LCA5 LRAT MAK MERTK MFN2 MT-ND2 MT-ND3 MYO7A NMNAT1 NR2E3 NYX OPA1 OTX2 PCARE PCDH15 PDE6A PDE6B PDE6G PNPLA6 POC1B PROM1 PRPF3 PRPF31 PRPF6 PRPF8 PRPH2 RDH12 RDH5 RHO RLBP1 RP1 RP2 RPE65 RPGR RPGRIP1 RS1 SLC19A2 SNRNP200 SPATA7 SPG7 TMEM67 TOPORS TRPM1 TTLL5 TULP1 TYR USH1C USH1G USH2A

Column: 41598_2022_24636_MOESM2_ESM.xlsx-Supplementary_Table_S3-Supplementary_Table_S3_In_silico_IRD_gene_panel_used_for_clinical_and_whole_exome_analyses
Caption: We identified 1319 distinct causative variants (Supplementary Table **S1**)  Supplementary Information 2
Genes (62): ABCA4 ABCC6 ABHD12 ACO2 ADAM9 ADAMTS18 ADGRV1 ADIPOR1 AGBL5 AHI1 AHR AIPL1 ALMS1 ARHGEF16 ARL2BP ARL3 ARL6 ARMS2 ARSG ASRGL1 ATF6 ATXN7 BBIP1 BBS1 BBS10 BBS12 BBS2 BBS4 BBS5 BBS7 BBS9 BEST1 C1QTNF5 C2 C3 CA4 CABP4 CACNA1F CACNA2D4 CAPN5 CC2D2A CCT2 CDH23 CDH3 CDHR1 CEP164 CEP19 CEP250 CEP290 CEP78 CERKL CFAP410 CFAP418 CFB CFH CHM CIB2 CLN3 CNGB3 GUCY2D MTRFR PCARE

Column: 41598_2022_24636_MOESM2_ESM.xlsx-Supplementary_Table_S3-Unnamed_1
Caption: We identified 1319 distinct causative variants (Supplementary Table **S1**)  Supplementary Information 2
Genes (56): ADGRA3 CLRN1 CNGA1 CNGA3 CNGB1 CNGB3 CNNM4 COG6 COL11A1 COL2A1 COL9A1 CRB1 CRX CSPP1 CTNNA1 CYP4V2 DHDDS DHX38 DMD DRAM2 DYNC2H1 EFEMP1 ELOVL1 ELOVL4 ERCC6 ESPN EXOSC2 EYS FAM161A FBLN5 FLVCR1 FSCN2 FZD4 GDF6 GNAT1 GNAT2 GNB3 GNPTG GPR179 GRK1 GRM6 GUCA1A GUCA1B GUCY2D HARS1 HGSNAT HK1 HMCN1 HMX1 HTRA1 IDH3B IFT140 IFT172 IFT38 SLC38A8 WHRN

Column: 41598_2022_24636_MOESM2_ESM.xlsx-Supplementary_Table_S3-Unnamed_2
Caption: We identified 1319 distinct causative variants (Supplementary Table **S1**)  Supplementary Information 2
Genes (55): DNM1L IFT27 IFT81 IMPDH1 IMPG1 IMPG2 INPP5E INVS IQCB1 ITM2B JAG1 KCNJ13 KCNV2 KIAA1549 KIF11 KIF3B KIZ KLHL7 LAMA1 LCA5 LRAT LRIT3 LRP5 LZTFL1 MAK MAPKAPK3 MERTK MFN2 MFRP MFSD8 MKKS MKS1 MTTP MVK MYO7A NBAS NDP NEK2 NEUROD1 NMNAT1 NPHP1 NPHP3 NPHP4 NR2E3 NR2F1 NRL NYX OAT OFD1 OPA1 OPA3 OPN1LW OPN1MW OPN1SW OR2W3

Column: 41598_2022_24636_MOESM2_ESM.xlsx-Supplementary_Table_S3-Unnamed_3
Caption: We identified 1319 distinct causative variants (Supplementary Table **S1**)  Supplementary Information 2
Genes (59): CLCC1 CNOT9 GUCY2D OTX2 PANK2 PAX2 PCARE PCDH15 PCYT1A PDE6A PDE6B PDE6C PDE6G PDE6H PDZD7 PEX1 PEX2 PEX7 PGK1 PHYH PITPNM3 PLA2G5 PLK4 PNPLA6 POC1B POC5 POMGNT1 PRCD PRDM13 PROM1 PRPF3 PRPF31 PRPF4 PRPF6 PRPF8 PRPH2 PRPS1 RAB28 RAX2 RB1 RBP3 RBP4 RCBTB1 RD3 RDH11 RDH12 RDH5 REEP6 RGR RGS9 RGS9BP RHO RIMS1 RLBP1 ROM1 RP1 RP1L1 RP2 RPGR

Column: 41598_2022_24636_MOESM2_ESM.xlsx-Supplementary_Table_S3-Unnamed_4
Caption: We identified 1319 distinct causative variants (Supplementary Table **S1**)  Supplementary Information 2
Genes (52): ADGRV1 CISD2 ELOVL4 RP9 RPE65 RPGR RPGRIP1 RPGRIP1L RS1 RTN4IP1 SAG SAMD11 SDCCAG8 SEMA4A SLC24A1 SLC25A46 SLC7A14 SNRNP200 SPATA7 SPP2 TEAD1 TIMM8A TIMP3 TLR3 TLR4 TMEM126A TMEM216 TMEM237 TOPORS TREX1 TRIM32 TRNT1 TRPM1 TSPAN12 TTC8 TTLL5 TTPA TUB TUBGCP4 TUBGCP6 TULP1 UNC119 USH1C USH1G USH2A VCAN WDPCP WDR19 WFS1 ZNF408 ZNF423 ZNF513
